Paper: PMC11783077
Gene lists read by software from the paper's tables and supplementary files (Rummagene). Names were converted to human gene symbols, whatever the organism studied; row order is not kept.

Column: ijmsv22p0616s1.xlsx-Supplementary_Table_8-7_Genes_associated_with_RA_and_OA
Genes (15): ANKRD55 ARID5B IKZF1 IRF5 NFKBIE PHTF1 PTPN22 RAVER2 RSBN1 STAT4 SYNGR1 SYT6 TYK2 UBE2L3 VARS1

Column: ijmsv22p0616s1.xlsx-Supplementary_Table_8-Unnamed_1
Genes (70): ABCB9 ASB8 ASTN2 BMP5 BRWD1 CHST3 COL11A1 COL11A2 COLGALT2 CPNE4 CPS1 CRADD CYP1A2 DNAH1 DYNC1I1 ECRG4 EHBP1L1 ERG FAM89B FGF18 FILIP1 FTO GDF5 GLIS3 GMDS H2AC6 HDAC9 HFE HHIP HLA-DPB1 IL11 IL34 ITIH1 LMX1B LRIG3 LRMDA LTBP1 LTBP3 MAML2 MAP2K6 MAPT MLXIP MPHOSPH9 NF1 P3H2 RALGPS1 RFLNA RPRD2 SBNO1 SLBP SLC27A6 SLC39A8 SLC44A2 SMAD3 SOX5 SRR STAG1 SUPT3H TGFA TGFB1 THADA TMEM129 TSEN15 UPK3B USP8 VGLL4 WSCD2 WWP2 XKR6 ZNRD2
